Source: Rummagene, which extracts columns of genes from supplementary tables. Genes are given as human symbols even where the study used another organism, and not in the table's order.

Genes (45): ABCA1 ABO ALDH1A2 ALK ALPL ANKDD1B AQP1 BAZ1B BUD13 CETP CHD4 COLEC10 CRP CYP3A7 EBF1 ESPNL GALNT2 GCKR GMNC GPLD1 HNF1A IL6R KCNB2 KIAA0319L LEPR LPL LRRC55 LSAMP MACF1 MEPE MSRA MYO3A NBPF3 PDP1 PIWIL1 PKDCC PPP2R1A RSPO3 SLC2A6 SNX13 STARD3NL TPRG1 WNT16 ZNF76 ZNF92
Column: pone.0360386.s009.xlsx-Sheet1-Unnamed_13; pone.0360386.s010.xlsx-Sheet1-Unnamed_5

Genes (62): ABCA1 ABO ALDH1A2 ALK ALPL ANKDD1B APOBEC3H AQP1 BAZ1B BUD13 CATSPERB CETP CHD4 COLEC10 CRP CYP3A7 DIO2 DSCAM EBF1 ERG ESPNL GALNT2 GCKR GMNC GPLD1 HNF1A HNF4A IL6R KCNB2 KIAA0319L LARGE1 LEPR LPL LRRC55 LSAMP MACF1 MEPE METTL3 MSRA MYO3A NBPF3 NRXN3 PDP1 PIWIL1 PKDCC PNPLA3 PPP2R1A PPP6R2 RAD51B RALGAPA1 RSPH14 RSPO3 SERPINA2 SLC2A6 SNX13 SOS2 STARD3NL TAFA5 TPRG1 WNT16 ZNF76 ZNF92
Column: pone.0360386.s011.xlsx-Sheet1-Fine-mapping_results

Genes (26): ALDH1A2 ANKDD1B APOC1 APOE ATG13 BAD CETP CHD4 FAM167A GPR137 HEYL HOXC4 HOXC5 IGF1R LIPC LPAR5 LPL MEPE MSRA NOP2 PPP6R3 RSPO3 SLC2A6 TOMM40 WLS WNT16
Column: pone.0360386.s014.xlsx-Sheet1-MAGMA_Genome_Mapping_Discovered_27_Genes; pone.0360386.s014.xlsx-Sheet1-Unnamed_1

Paper: PMC13712618
